Gene lists read by software from the paper's tables and supplementary files (Rummagene). Names were converted to human gene symbols, whatever the organism studied; row order is not kept.

Genes (5): FANCA FANCD2 FANCF FANCG FANCI
Column: 467_2018_3952_MOESM2_ESM.docx-0-Mutated_FA_gene
Caption: Thirty patients with FA (**1**)  (DOCX 35 kb)

Paper: PMC6061664
